Gene lists read by software from the paper's tables and supplementary files (Rummagene). Names were converted to human gene symbols, whatever the organism studied; row order is not kept.

Genes (140): CD74, KLHDC7B, CYTIP, GPR171, PXDNL, ITM2C, HLA-DOB, SPIB, CXCR3, IL2RB, TESPA1, NKG7, CD52, ELOVL2, SOCS1, PIM2, IL2RG, CCL5, CD8A, CD79B, BIRC3, PRF1, CD3D, ICAM3, PSMB10, CD40, IL18, GZMH, CD5, CD2, IRF1, CLEC2D, LGALS2, CHI3L1, HLA-DPB1, CD8B, CD79A, MATK, CLIC6, CLEC10A, ZAP70, CXCR6, CD1E, GZMM, CD37, CD69, PLA2G2D, UBASH3A, BCL2A1, STAT4, CD3G, TYMP, IGFLR1, CD6, GZMA, TRAF3IP3, CD1C, AKNA, HCST, TCF7, IGLL5, IL27RA, TBC1D10C, CD48, GZMB, CIITA, HLA-DQB1, RASAL3, HLA-DQB2, XCL1, WAS, APOBEC3G, CYBA, STAP1, GFI1, SIT1, HLA-F, SLAMF6, CTSW, KLRB1, IL7R, TOX, RAC2, MEI1, WNT10A, FMNL1, SIRPG, ZBED2, PTPN7, LSP1, SPN, LCK, APOL3, PSTPIP1, CCL19, CD27, CORO1A, CD247, SH2D1A, ACAP1, PIGR, APOBEC3C, S1PR4, MMP7, LIMD2, PLAT, PIK3CD, IL18BP, CD3E, CXCL1, CD40LG, MAP4K1, PSMB8, HCLS1, SELL, PBX4, GBP2, LTB, SLA2, GRAP2, GBP1, ATP8A2, TRAT1, GMFG, SH2D2A, ACSL5, CST7, GZMK, APOBEC3D, ZNF683, TRAF1, ARHGAP9, STX11, SPOCK2, HSD11B1, LST1, TNFRSF13C, PDCD1, CCDC88B, TBX21
Column: 12885_2022_9526_MOESM6_ESM.xlsx-Sheet1-id
Caption: After univariate Cox regression analysis, 1**4**  Additional file 6

Genes (18): CHMP3, CYCS, GSDME, CHMP7, CHMP4B, BAX, CHMP2A, GSDMD, CASP3, CHMP4A, CHMP6, ELANE, CASP1, CASP5, BAK1, CASP4, CHMP2B, CHMP4C
Column: 12885_2022_9526_MOESM3_ESM.docx-0-Gene_name
Caption: We identified 52 pyroptosis-related genes from prior reviews, and they are presented in Table S**1**  Additional file 3

Genes (18): IRF1, IL6, GPX4, GSDMB, IL18, GZMB, TP63, CASP8, HMGB1, TP53, AIM2, CASP6, GSDMC, CASP9, IRF2, IL1A, GSDMA, IL1B
Column: 12885_2022_9526_MOESM3_ESM.docx-0-Gene_name_1
Caption: We identified 52 pyroptosis-related genes from prior reviews, and they are presented in Table S**1**  Additional file 3

Genes (16): NLRP3, NLRC4, NLRP7, PLCG1, PYCARD, NOD1, TNF, NLRP2, PRKACA, NOD2, PJVK, NLRP6, NLRP1, SCAF11, TIRAP, GZMA
Column: 12885_2022_9526_MOESM3_ESM.docx-0-Gene_name_2
Caption: We identified 52 pyroptosis-related genes from prior reviews, and they are presented in Table S**1**  Additional file 3

Genes (8): LIMD2, IGLL5, PIGR, PXDNL, PSMB8, ATP8A2, MATK, CHI3L1
Column: 12885_2022_Article_9526.nxml--Gene_name
Caption: After univariate Cox regression analysis, **1**  The genes involved in the signature and their coefficientsCLIC6IL27RACXCL1KLHDC7BAPOBEC3DELOVL2PLATKLRB1

Genes (8): PLAT, KLRB1, KLHDC7B, ELOVL2, APOBEC3D, CLIC6, IL27RA, CXCL1
Column: 12885_2022_Article_9526.nxml--Gene_name_1
Caption: After univariate Cox regression analysis, **1**  The genes involved in the signature and their coefficientsCLIC6IL27RACXCL1KLHDC7BAPOBEC3DELOVL2PLATKLRB1

Genes (52): GSDME, GZMB, CYCS, CHMP4B, NLRC4, AIM2, TIRAP, HMGB1, NLRP7, CASP3, IRF2, IL18, TP53, SCAF11, NLRP1, CHMP2A, TNF, CASP1, IL1A, NLRP3, IL1B, PLCG1, CASP4, TP63, CASP5, NLRP6, CHMP6, CASP8, NOD2, GZMA, CHMP2B, PJVK, CHMP4C, PRKACA, CHMP4A, IRF1, GSDMC, GPX4, CHMP3, BAK1, GSDMB, BAX, CASP9, GSDMA, IL6, GSDMD, CHMP7, PYCARD, ELANE, NLRP2, CASP6, NOD1
Column: 12885_2022_9526_MOESM4_ESM.xlsx-Sheet1-id
Caption: We calculated the OS differences of the 5**2**  Additional file 4

Paper: PMC9019977
